Paper: PMC11409111
Gene lists read by software from the paper's tables and supplementary files (Rummagene). Names were converted to human gene symbols, whatever the organism studied; row order is not kept.

Column: main.nxml-Table_2-Feature; main.nxml-Table_5-Feature
Genes (8): C12orf57, C2, C3, C4A, C5, C6, C7, C9
